Paper: PMC8354373
Source: Rummagene, which extracts columns of genes from supplementary tables. Genes are given as human symbols even where the study used another organism, and not in the table's order.

Column: awaa217.nxml--Locus
Caption: et al., 2019. The confirmed DYT genes included in the analysis are listed in **Table 1**  List of dystonia-associated genes included in the analysisDYT5DYT5bDYT28DYT26DYT11DYT4DYT16DYT12DYT24DYT25DYT2DYT6DYT1DYT9 or DYT18DYT10 or DTY19DYT8
Genes (13): ANO3, ATP1A3, GCH1, GNAL, HPCA, KMT2B, PNKD, PRKRA, SGCE, TH, THAP1, TOR1A, TUBB4A
